Paper: PMC8387594 (part 1 of 2)
Source: Rummagene, which extracts columns of genes from supplementary tables. Genes are given as human symbols even where the study used another organism, and not in the table's order.

Column: Table_2.XLSX-Beijing-Gene_names
Caption: Click here for additional data file
Genes (773): A1BG A2M ABCG2 ABHD14B ACACB ACAT2 ACE ACLY ACO1 ACSL1 ACSL3 ACSS2 ACTBL2 ACTC1 ACTG1 ACTN1 ACTN4 ACTR1A ACTR2 ACTR3 ADAM10 ADAM9 ADGRG6 AFM AGRN AGT AHCY AHSG AIMP2 AK1 AKR1A1 AKR1C1 AKR1C3 AKR1D1 AKR7A2 ALB ALDH1A1 ALDH1A3 ALDH1L1 ALDH7A1 ALDH9A1 ALDOA ALDOC AMBP AMY1A ANG ANGPTL4 ANPEP ANXA2 APOA1 APOA2 APOA4 APOB APOC3 APOD APOE APOH APP APRT ARF1 ARF4 ARF5 ARHGAP18 ARHGDIA ARHGDIB ARPC1B ARPC2 ARPC3 ARPC4 ARPC5 ARSA ASAH1 ATP5F1A ATP5F1B ATP6AP1 ATP6V1A AZGP1 B2M B3GNT7 B4GALT1 B4GALT5 BLVRB BMP1 BPNT1 BST2 BTD BTN1A1 C16orf89 C1QTNF1 C1RL C3 C4A C4BPA C5 C6 C6orf15 C7 C8A C8B C8G C9 CA2 CA6 CAB39 CALB2 CALM2 CALML5 CALR CALU CAMP CAND1 CANX CAP1 CAPG CAPZA1 CAPZB CARHSP1 CAT CBR1 CCL28 CCT2 CCT3 CCT4 CCT5 CCT6A CCT7 CCT8 CD14 CD36 CD59 CD74 CD81 CD9 CDC42 CDH1 CEL CES3 CES4A CFAP70 CFB CFH CFHR1 CFI CFL1 CHI3L1 CHI3L2 CHID1 CHRDL2 CIDEA CKB CLC CLIC1 CLIC4 CLTC CLU CMPK1 CNDP2 CNP COCH COL1A1 COL1A2 CORO1A CORO1B COTL1 CP CPB2 CPQ CPVL CPZ CRABP1 CRABP2 CREG1 CRISPLD1 CRYL1 CSF1 CSN1S1 CSN2 CSN3 CSRP1 CST3 CTBS CTSB CTSC CTSD CTSG CTSS CTSZ CXCL17 CXCL2 CYB5A DAB2 DAG1 DARS1 DBI DCD DCXR DDAH1 DDR1 DEFA3 DEFB1 DES DNAJC3 DNPH1 DPM3 DPP7 DPYSL2 DPYSL3 DSC1 DSC2 DSP DSTN DYNC1H1 EEF1B2 EEF1D EEF1G EEF2 EFEMP1 EFNA1 EGF EHD4 EIF2S1 EIF2S3 EIF3A EIF3B EIF3I EIF3M EIF4A1 EIF4A2 EIF4G1 EIF5A EML2 ENO1 ENTPD3 EPHA7 EPRS1 ERAP1 ERP29 ESD EZR F12 F2 FABP3 FAM20A FAM3B FAM3C FARSA FARSB FASN FAT2 FBP1 FCGBP FDCSP FDPS FERMT3 FGA FGB FGFBP1 FGG FKBP4 FLNB FN1 FOLR1 FSTL1 FTH1 FUCA1 FUCA2 FUT6 G0S2 G6PD GALE GALK1 GALNT2 GANAB GAPDH GBA1 GBP2 GC GCHFR GDI2 GFPT1 GFUS GGT1 GLB1 GLIPR2 GLOD4 GM2A GMDS GMPPA GMPPB GNA11 GNB2 GNG12 GNG5 GNPTG GNS GOLM1 GPI GPNMB GPRC5B GPT GPX3 GPX4 GREM2 GRN GSS GSTO1 GSTP1 H1-2 H1-5 H2AC14 H2BC13 H2BC21 H3-3B H4C1 HAPLN3 HBA1 HBB HDC HEBP1 HEXA HEXB HINT1 HK3 HLA-A HLA-B HLA-C HLA-DRA HLA-DRB1 HMGB1 HMGB2 HNRNPA2B1 HNRNPM HP HPX HRG HSP90AA1 HSP90AB1 HSP90B1 HSPA13 HSPA5 HSPA6 HSPA8 HSPB1 HSPD1 HYOU1 ICAM1 IDH1 IGFBP2 IGLL1 IGLL5 IL19 IQGAP1 ITIH1 ITIH2 ITIH4 JCHAIN JUP KARS1 KIAA0319L KLK6 KNG1 KPNB1 KRT18 LALBA LAMP1 LAP3 LASP1 LCN2 LCP1 LDHA LDHB LGALS3BP LGMN LPL LPO LRG1 LRRC26 LSR LSS LTA4H LTF LUM LY96 LYPLA1 LYZ MAB21L4 MACROH2A1 MAN1A1 MAN2A1 MAN2B1 MAN2B2 MANBA MARCKS MARCKSL1 MATN2 MATN3 MCFD2 MCTS1 MDH1 MELTF MFGE8 MGAT1 MIF MMP7 MMP9 MNDA MOB1B MPO MPST MRC1 MSN MSRA MTHFD1 MUC1 MUC20 MUC4 MVP MYH11 MYH8 MYH9 MYL6 MYO5C NACA NAGK NAGLU NAMPT NANS NARS1 NCCRP1 NCR3LG1 NDRG1 NDRG2 NEDD8 NEU1 NHERF1 NHLRC1 NIBAN2 NME1 NME1-NME2 NPC2 NPDC1 NPNT NRP1 NUCB1 NUCB2 OLAH OLFM4 ORM1 ORM2 OS9 OSMR P4HB PA2G4 PABPC1 PADI2 PAICS PARK7 PCBP1 PCBP2 PCSK6 PDCD4 PDCD6IP PDIA3 PDIA4 PDIA6 PDXK PEA15 PEBP1 PFKL PFKM PFN1 PGAM1 PGD PGK1 PGM1 PGM2 PGRMC1 PHGDH PIGR PIK3IP1 PIP PITPNA PITPNB PKM PLG PLIN2 PLIN3 PLOD1 PLTP PNP PNPLA8 PODXL PON1 PPA1 PPIA PPIB PPIC PPP1R7 PPP2R1A PPT1 PRCP PRDX1 PRDX2 PRDX5 PRDX6 PRKCSH PROM1 PRPS2 PRSS8 PRTN3 PSAP PSMA1 PSMA2 PSMA3 PSMA5 PSMA6 PSMA7 PSMB1 PSMB2 PSMB3 PSMB4 PSMB6 PSMB8 PSMC6 PSMD1 PSMD11 PSMD2 PSMD3 PSMD5 PSMD7 PSME1 PSME2 PTGR1 PTHLH PTMA PTPRF PXDN PYCARD PYGB PYGL QDPR QSOX1 RAB10 RAB11A RAB14 RAB18 RAB1A RAB1B RAB21 RAB2A RAB5A RAB5B RAB5C RAB6B RAB7A RAC1 RACK1 RAD23B RALB RAN RAP1B RARRES1 RARS1 RBP1 RDX RHOA RNASE2 RNASE4 RNASET2 RNH1 RNPEP RPL10 RPL10A RPL11 RPL12 RPL13 RPL13A RPL14 RPL15 RPL17 RPL18 RPL18A RPL19 RPL21 RPL23 RPL23A RPL24 RPL26 RPL27 RPL27A RPL28 RPL29 RPL3 RPL30 RPL31 RPL32 RPL35 RPL35A RPL38 RPL4 RPL5 RPL6 RPL7 RPL7A RPL8 RPL9 RPLP0 RPLP2 RPS10 RPS11 RPS12 RPS13 RPS14 RPS15 RPS15A RPS16 RPS17 RPS18 RPS19 RPS2 RPS20 RPS21 RPS23 RPS24 RPS25 RPS27 RPS28 RPS3 RPS3A RPS4X RPS5 RPS6 RPS7 RPS8 RPS9 RPSA RRAS2 RRBP1 S100A11 S100A12 S100A16 S100A8 S100A9 S100B S100P SAA1 SAA2 SAA4 SAR1A SAR1B SBSN SCFD1 SCP2 SCPEP1 SDC2 SDC4 SDCBP SDF4 SELENBP1 SELENOP SEMA4B SENP6 SERBP1 SERPINA1 SERPINA3 SERPINA4 SERPINA5 SERPINA6 SERPINA7 SERPINB1 SERPINC1 SERPIND1 SERPINF1 SERPINF2 SERPING1 SFN SFRP1 SH3BGRL3 SHMT1 SIGLEC16 SIL1 SLC34A2 SLC38A10 SLC3A2 SLC6A14 SMPDL3A SMPDL3B SMS SND1 SOD1 SOD3 SORT1 SOSTDC1 SPARCL1 SPINT1 SPP1 SPTLC2 ST13 ST14 ST6GALNAC1 STAB2 STC1 STIP1 STOM STX3 STXBP1 STXBP2 SUMF2 SYNCRIP TAGLN TAGLN2 TALDO1 TARS1 TBCA TC2N TCN1 TCP1 TF TGFBR3 THAP12 TIMP1 TIMP4 TKT TLN1 TLR2 TM9SF2 TMEM132A TMEM263 TMSB10 TMSB4X TMT1A TNC TNFRSF11B TNFSF10 TNFSF13 TPI1 TPM1 TPP1 TPT1 TSN TSPAN9 TTLL2 TTR TUBB TWF2 TXNRD1 TYMP UBA1 UBA5 UBB UBE2N UFM1 UGP2 USO1 VARS1 VAT1 VCP VIM VPS29 VTN VWA1 WARS1 WDR1 XDH XPNPEP1 YKT6 YWHAB YWHAE YWHAG YWHAH YWHAQ YWHAZ ZG16B

Column: Table_2.XLSX-Guangzhou-Gene_names
Caption: Click here for additional data file
Genes (447): A1BG A2M ABCG2 ACAT2 ACE ACLY ACO1 ACSS2 ACTA1 ACTB ACTN4 ACTR2 ADAM10 ADGRG6 AFM AGT AHSG AK1 AKR1A1 AKR1C3 ALB ALDH1A1 ALDH1L1 ALDH7A1 ALDH9A1 ALDOA AMBP ANG ANGPTL4 APCS APOA1 APOA4 APOB APOD APOE APOH APP APRT ARF1 ARF4 ARPC3 ARSA ATP6AP1 ATRN AZGP1 B2M B4GALT1 BLVRB BTD BTN1A1 C16orf89 C1QTNF1 C1RL C3 C4BPA C5 C6orf15 C7 C8A C9 CA2 CALB2 CALM2 CALR CAP1 CBR1 CCL28 CCT4 CCT8 CD14 CD36 CD59 CD74 CD81 CD9 CDC42 CDH1 CEL CFH CFHR1 CFI CFL1 CHI3L1 CHI3L2 CHID1 CHRDL2 CIDEA CLEC3B CLIC1 CLU CMPK1 CNDP2 CP CPQ CRABP2 CREG1 CRYL1 CSF1 CSN1S1 CSN2 CSN3 CST3 CTBS CTSB CTSC CTSD CTSS CTSZ CXCL17 CXCL2 CYP8B1 DAB2 DAG1 DBI DCD DCXR DDAH1 DEFA3 DEFB1 DPM3 DPP7 DPYSL2 DPYSL3 DSC1 DSC2 DSG1 DSP DSTN EEF1B2 EEF1G EEF2 EFNA1 EGF EIF5A ENO1 ERAP1 EZR F2 FABP3 FAM20A FAM3B FAM3C FASN FBP1 FDPS FGA FGB FGG FKBP4 FLG2 FN1 FSTL1 FUCA1 GALNT2 GANAB GAPDH GBA1 GC GDI2 GFPT1 GGT1 GLB1 GLIPR2 GLRX GM2A GMDS GMPPB GNG12 GOLM1 GPRC5B GPT GPX3 GREM2 GRN GSN GSS H4C9 HAPLN3 HBB HDC HEBP1 HEXB HLA-C HP HPX HRNR HSP90AA1 HSP90AB1 HSP90B1 HSPA13 HSPA1A HSPA5 HSPA6 HSPB1 ICAM1 IGFBP2 IGLL1 IL19 ITIH1 ITIH2 ITIH4 JCHAIN JUP KLK6 KPRP KRT1 KRT10 KRT14 KRT16 KRT5 KRT6C KRT78 KRT9 LALBA LASP1 LDHB LGALS3BP LGMN LPL LPO LRG1 LRRC26 LSR LSS LTF LUM LY96 LYZ MAN2A1 MANBA MARCKSL1 MATN2 MATN3 MDH1 MFGE8 MRC1 MSN MUC20 MUC4 MYH9 MYL6 MYO5C NAGLU NAMPT NANS NCCRP1 NCR3LG1 NEDD8 NEU1 NHERF1 NIBAN2 NPDC1 NPNT NUCB1 NUCB2 OLAH ORM1 ORM2 OSMR P4HB PARK7 PCBP1 PCSK6 PDCD6IP PDXK PEBP1 PFKL PFN1 PGAM1 PGD PGK1 PGLYRP2 PGM1 PIGR PIK3IP1 PKM PLG PLIN2 PLIN3 PLOD1 PLTP PNP PODXL PON1 PPA1 PPIA PPIB PPIC PPT1 PRDX1 PRDX2 PRDX5 PRDX6 PRPS2 PRSS8 PSAP PSMA3 PSMA5 PSMB4 PSMD2 PSME1 PSME2 PTGR1 PTHLH PTPRF PYGB RAB10 RAB11B RAB18 RAB1A RAB1B RAB21 RAB2A RAB5A RAB5B RAB5C RAB7A RAB8A RAC1 RACK1 RALB RAP1B RBP4 RHOA RNASE4 RNASET2 RPL10 RPL11 RPL12 RPL13 RPL13A RPL14 RPL15 RPL18A RPL19 RPL23 RPL24 RPL27 RPL27A RPL3 RPL31 RPL4 RPL5 RPL6 RPL7A RPL8 RPLP1 RPLP2 RPS12 RPS14 RPS17 RPS18 RPS19 RPS20 RPS21 RPS3 RPS4X RPS5 RPS6 RPS8 RPS9 RPSA RRBP1 S100A11 S100A12 S100A16 S100A8 S100A9 S100B SAA1 SAA2-SAA4 SAR1A SAR1B SBSN SCP2 SCPEP1 SDC2 SDC4 SDCBP SDF4 SELENBP1 SERBP1 SERPINA3 SERPINA4 SERPINA6 SERPINC1 SERPIND1 SERPINF1 SERPINF2 SERPING1 SFN SFRP1 SHMT1 SIL1 SLC34A2 SLC38A10 SMPDL3A SMPDL3B SND1 SOD1 SOD3 SOSTDC1 SPINT1 SPP1 ST13 STC1 STOM STXBP1 SUMF2 SYNCRIP TCN1 TF TGFBR3 TGOLN2 THBS1 TIMP1 TIMP4 TLR2 TMSB10 TMSB4X TNC TNFRSF11B TNFSF10 TPI1 TPM3 TPT1 TSPAN9 TTR TUBB UBA1 UBE2N UGP2 VAT1 VCP VTN VWA1 WARS1 WDR1 XDH YKT6 YWHAB YWHAE YWHAG YWHAH YWHAQ YWHAZ ZG16B

Column: Table_2.XLSX-Chengdu-Gene_names
Caption: Click here for additional data file
Genes (1154): A1BG A2M AACS AARS1 ABCE1 ABCG2 ABHD14B ABHD5 ABRACL ACACB ACAT2 ACE ACE2 ACLY ACO1 ACP1 ACSL1 ACSL3 ACSL4 ACSS2 ACTA1 ACTBL2 ACTG1 ACTN1 ACTN4 ACTR1A ACTR1B ACTR2 ACTR3 ACY1 ADAM10 ADAM15 ADAM9 ADAMDEC1 ADGRG1 ADGRG6 ADH5 ADSL ADSS2 AFM AGA AGL AGPAT1 AGRN AGT AHCY AHSG AIDA AIF1L AIMP1 AIMP2 AK1 AKR1A1 AKR1C1 AKR1C3 AKR1D1 AKR7A2 ALAD ALB ALDH1A1 ALDH1A3 ALDH1L1 ALDH7A1 ALDH9A1 ALDOA ALDOC AMBP AMY2B ANG ANGPTL4 ANPEP ANXA1 ANXA2 ANXA4 ANXA5 ANXA6 AP2B1 AP2M1 APCS APEH APLP2 APOA1 APOA2 APOA4 APOB APOBR APOD APOE APOF APOH APOM APP APRT ARCN1 ARF1 ARF4 ARF5 ARHGDIA ARHGEF7 ARL6IP5 ARPC1B ARPC2 ARPC3 ARPC4 ARPC5 ARRB1 ARSA ASAH1 ASL ATIC ATP13A4 ATP2B2 ATP6AP1 ATP6V1A ATP6V1B2 ATP6V1G1 ATRN AZGP1 B2M B3GNT3 B3GNT7 B3GNT9 B4GALT1 BASP1 BBOX1 BLVRB BMP1 BNC2 BPNT1 BPNT2 BROX BSG BST2 BTD BTF3L4 BTN1A1 C16orf89 C1QTNF1 C1QTNF5 C1R C1RL C1S C3 C4BPA C4BPB C5 C6 C6orf15 C7 C8A C8B C8G C9 CA1 CA11 CA2 CAB39 CACNA2D1 CACYBP CALB2 CALCB CALM2 CALML5 CALR CALU CAMP CAND1 CANT1 CANX CAP1 CAPG CAPN1 CAPRIN1 CAPZA1 CAPZA2 CAPZB CARHSP1 CARMIL1 CARS1 CASP6 CAT CBR1 CBS CCL28 CCT2 CCT3 CCT4 CCT5 CCT6A CCT7 CCT8 CD14 CD36 CD44 CD55 CD59 CD5L CD74 CD81 CD82 CD9 CDC37 CDC42 CDH1 CEL CES3 CES4A CFH CFHR1 CFI CFL1 CHI3L1 CHI3L2 CHID1 CHMP1B CHMP2A CHMP4B CHMP5 CHRDL2 CIB1 CIDEA CIRBP CLEC3B CLIC1 CLIC4 CLN5 CLSTN1 CLTC CLU CMBL CMPK1 CNDP2 CNN2 CNP CNPY2 CNTFR COASY COCH COL1A1 COL1A2 COL6A1 COMT COPA COPB1 COPB2 COPG2 COPS2 COPS3 CORO1B CP CPB1 CPN2 CPQ CPVL CPZ CRABP1 CRABP2 CREB3L1 CREG1 CRIP2 CRISPLD1 CRK CROCC CRYAB CRYL1 CRYZ CSF1 CSN1S1 CSN2 CSN3 CSRP1 CST3 CSTB CTBS CTSA CTSB CTSC CTSD CTSH CTSS CTSZ CTTN CUTA CXCL17 CXCL2 CYB5A CYBRD1 CYP8B1 CYRIB DAB2 DAG1 DARS1 DBI DBNL DCD DCTN2 DCXR DDAH1 DDAH2 DDT DDX1 DDX3X DEFA3 DEFB1 DES DHRS1 DNAH17 DNAJA1 DNAJB2 DNAJC3 DNPH1 DPM3 DPP3 DPP7 DPYSL2 DPYSL3 DSC1 DSC2 DSG1 DSP DSTN DYNC1H1 DYNC1I2 DYNC1LI2 DYNLRB1 ECPAS EEA1 EEF1A1 EEF1B2 EEF1D EEF1G EEF2 EFEMP1 EFNA1 EGF EIF1 EIF2B2 EIF2B4 EIF2S1 EIF2S2 EIF2S3 EIF3A EIF3B EIF3C EIF3D EIF3E EIF3F EIF3G EIF3H EIF3I EIF3J EIF3K EIF3L EIF3M EIF4A1 EIF4A2 EIF4B EIF4E EIF4EBP1 EIF4EBP2 EIF4H EIF5 EIF5A EIF5B EIF6 ELANE EML2 ENGASE ENO1 ENOPH1 EPCAM EPHA7 EPHX2 EPPK1 EPRS1 ERAP1 ERO1A ERP29 ERP44 ESD EZR F2 F8 FABP3 FAM107B FAM120A FAM20A FAM3B FAM3C FAM50B FARSA FARSB FASN FAT2 FAU FBLN5 FBP1 FBP2 FCGBP FCN3 FDCSP FDPS FGA FGB FGG FKBP1A FKBP4 FLNB FN1 FNTA FSCN1 FSTL1 FTH1 FUCA1 FUCA2 FUT3 FUT6 G0S2 G6PD GALE GALK1 GALM GALNT2 GALNT5 GANAB GAPDH GBA1 GBP2 GC GCHFR GCLC GDI1 GDI2 GFPT1 GFUS GGCT GGT1 GGT6 GIPC1 GLB1 GLG1 GLIPR2 GLO1 GLOD4 GLRX GM2A GMDS GMPPA GMPPB GNA11 GNA13 GNAQ GNAS GNB1 GNB2 GNB4 GNG12 GNG5 GNPDA1 GNPTG GNS GOLM1 GOT1 GPD1 GPHN GPI GPNMB GPRC5B GPT GPX1 GPX3 GPX4 GREM2 GRHPR GRN GSN GSPT2 GSS GSTA2 GSTO1 GSTP1 GSTT2B GUSB H1-2 H3-3B H4C9 HAGH HAPLN3 HARS1 HBB HBD HDC HDGFL2 HDHD2 HDLBP HEBP1 HEBP2 HEXA HEXB HHIPL2 HIBADH HINT1 HLA-B HLA-C HLA-DPA1 HLA-DRB1 HLA-DRB5 HNMT HNRNPA1 HNRNPA2B1 HNRNPK HNRNPU HP HPRT1 HPX HRG HSP90AA1 HSP90AB1 HSP90B1 HSPA13 HSPA1A HSPA4 HSPA5 HSPA6 HSPA8 HSPB1 HUWE1 HYOU1 IARS1 ICAM1 IDH2 IDI1 IFI30 IGFALS IGFBP2 IGLL1 IL19 IPO5 ISLR IST1 ITIH1 ITIH2 ITIH4 JCHAIN JUP KARS1 KATNAL2 KCTD14 KIAA0319L KIF5B KLK10 KLK6 KLK8 KPLCE KPNB1 KPRP KRT2 KTN1 LALBA LAMP1 LAMP2 LANCL1 LAP3 LARGE2 LARS1 LASP1 LCN1 LCN2 LCP1 LDHA LDHB LFNG LGALS3 LGALS3BP LGMN LHFPL2 LHPP LIPG LMAN1 LPL LPO LRG1 LRRC26 LRRC47 LRRC59 LSP1 LSR LSS LTA4H LTBP1 LTBP3 LTF LUM LY6E LY96 LYN LYPLA1 LYPLA2 LYZ MAMDC2 MAN1A1 MAN2A1 MAN2B1 MANBA MAP2K1 MAPK1 MARCKSL1 MATN2 MATN3 MCFD2 MCTS1 MDH1 MDK ME1 MELTF MFGE8 MGAT1 MGP MIF MINPP1 MMP7 MNDA MPO MPST MRC1 MSLN MSN MSRA MTAP MTHFD1 MTPN MUC1 MUC20 MUC4 MVD MVK MVP MYH11 MYH14 MYH9 MYL12A MYL6 MYO5C NAAA NACA NAGK NAGLU NAMPT NANS NAP1L1 NAPA NAPRT NARS1 NAXE NCCRP1 NCR3LG1 NDRG1 NDRG2 NEDD8 NELFE NEU1 NHERF1 NIBAN2 NIT2 NME1 NME1-NME2 NME3 NMT1 NPC2 NPDC1 NPEPPS NPNT NRP1 NSDHL NSFL1C NTN4 NUCB1 NUCB2 NUDC NUDT2 NUPR1 NUTF2 OLA1 OLAH OLFM4 OPLAH ORM1 ORM2 OS9 OSMR OSTF1 OTUB1 OXSR1 P4HB PA2G4 PABPC1 PACSIN2 PADI2 PAFAH1B1 PAFAH1B3 PAICS PAM PAPSS1 PARD3B PARK7 PCBD1 PCBP1 PCBP2 PCMT1 PCOLCE PCOLCE2 PCSK6 PCYT2 PDCD4 PDCD5 PDCD6 PDCD6IP PDIA3 PDIA4 PDIA6 PDLIM5 PDXK PDZK1IP1 PEA15 PEBP1 PEBP4 PFKL PFN1 PGAM1 PGD PGK1 PGLS PGLYRP2 PGM1 PGM2 PGM3 PHGDH PHPT1 PIGR PIK3IP1 PIP4K2C PITPNB PKM PLA2G3 PLBD2 PLEKHA7 PLG PLIN2 PLIN3 PLOD1 PLPBP PLTP PMM2 PNP PODXL PON1 PPA1 PPIA PPIB PPIC PPM1F PPP1R2 PPP1R7 PPP2R1A PPP5C PPT1 PRADC1 PRCP PRDX1 PRDX2 PRDX4 PRDX5 PRDX6 PREP PRKAR1A PRKAR2A PRKCSH PRL PRNP PROM1 PRPS2 PRPSAP1 PRSS22 PRSS8 PSAP PSMA1 PSMA2 PSMA3 PSMA4 PSMA5 PSMA6 PSMA7 PSMB1 PSMB2 PSMB3 PSMB4 PSMB6 PSMB7 PSMB8 PSMC1 PSMC2 PSMC3 PSMC4 PSMC5 PSMC6 PSMD1 PSMD10 PSMD11 PSMD12 PSMD13 PSMD14 PSMD2 PSMD3 PSMD4 PSMD5 PSMD6 PSMD7 PSMD8 PSME1 PSME2 PTBP1 PTGES3 PTGR1 PTHLH PTMA PTP4A2 PTPRF PTRHD1 PURA PYGB PYGL QDPR QPCT QPRT RAB10 RAB11B RAB14 RAB18 RAB1A RAB1B RAB21 RAB25 RAB2A RAB3A RAB3D RAB5A RAB5B RAB5C RAB6A RAB7A RAB8A RAB8B RAC1 RACK1 RAD23A RAD23B RALB RAN RAP1A RAP1B RARRES1 RARS1 RBP1 RBP4 RCN1 RDX RHEB RHOA RNASE4 RNASET2 RNH1 RNPEP RPL10 RPL10A RPL11 RPL12 RPL13 RPL13A RPL14 RPL15 RPL17 RPL18 RPL18A RPL19 RPL21 RPL22 RPL23 RPL23A RPL24 RPL26 RPL27 RPL27A RPL28 RPL29 RPL3 RPL30 RPL31 RPL32 RPL34 RPL35 RPL35A RPL36 RPL36AL RPL37A RPL38 RPL4 RPL5 RPL6 RPL7 RPL7A RPL8 RPL9 RPLP0 RPLP1 RPLP2 RPN1 RPS10 RPS11 RPS12 RPS13 RPS14 RPS15 RPS16 RPS17 RPS18 RPS19 RPS2 RPS20 RPS21 RPS24 RPS25 RPS26 RPS27 RPS27A RPS28 RPS29 RPS3 RPS3A RPS4X RPS5 RPS6 RPS7 RPS8 RPS9 RPSA RRBP1 RSU1 RTCB RUVBL1 S100A1 S100A11 S100A12 S100A14 S100A16 S100A7 S100A8 S100A9 S100B S100P SAA1 SAA2 SAA2-SAA4 SAR1A SAR1B SBSN SCARB1 SCP2 SCPEP1 SCRN2 SDC2 SDC4 SDCBP SDF4 SDSL SEC23B SEC24D SEC31A SEC61B SELENBP1 SELENOF SELENOM SEMA4B SERBP1 SERINC2 SERPINA3 SERPINA4 SERPINA5 SERPINA6 SERPINA7 SERPINB1 SERPINB6 SERPINC1 SERPIND1 SERPINF1 SERPINF2 SERPING1 SERPINI1 SET SFN SFRP1 SHMT1 SHTN1 SIAE SIL1 SIRPA SKP1 SLC28A3 SLC34A2 SLC38A10 SLC3A2 SLC5A1 SLC6A14 SMPDL3A SMPDL3B SMS SNAP23 SND1 SNX2 SOD1 SOD2 SOD3 SORL1 SORT1 SOSTDC1 SPARCL1 SPCS3 SPINT1 SPINT2 SPP1 SQSTM1 SRP19 SRP72 SRP9 ST13 ST14 STAT3 STAT5A STAU1 STC1 STIP1 STOM STRAP STX3 STXBP1 SUCLG2 SUGT1 SULF2 SUMF2 SUMO4 SYNCRIP TACSTD2 TAF2 TAGLN2 TALDO1 TARS1 TBC1D4 TBCA TC2N TCN1 TCN2 TCP1 TF TFG TGFB2 TGFB3 TGFBR3 TGM2 TGOLN2 THBS4 TIMP1 TIMP4 TKFC TKT TLN1 TLR2 TMC4 TMEM263 TMSB10 TMSB4X TMT1A TNC TNFRSF11B TNFSF10 TNFSF13 TNPO1 TOM1 TOR2A TPD52 TPI1 TPM1 TPM3 TPM4 TPT1 TRAPPC8 TSKU TSN TSPAN9 TSTD1 TTR TUBB TUBB3 TUBB4A TUBB4B TUBB6 TWF1 TWF2 TXN TXNDC17 TXNDC5 TXNL1 TXNRD1 UBA1 UBA5 UBE2D2 UBE2L3 UBE2N UBE2V1 UBQLN1 UCHL3 UFC1 UFM1 UGP2 USP14 USP5 VARS1 VASP VAT1 VCP VEGFA VIM VPS25 VPS29 VPS35 VTA1 VTN VWA1 WARS1 WDR1 WFDC2 XCL2 XDH XPNPEP1 XRCC6 XYLT1 YARS1 YBX1 YKT6 YWHAB YWHAE YWHAG YWHAH YWHAQ YWHAZ ZG16B

Column: Table_2.XLSX-Weihai-Gene_names
Caption: Click here for additional data file
Genes (1156): A1BG A2M AACS AARS1 ABCE1 ABCG2 ABHD14B ABHD5 ABRACL ACACB ACAT2 ACE ACE2 ACLY ACO1 ACP1 ACSL1 ACSL3 ACSL4 ACSS2 ACTA1 ACTBL2 ACTG1 ACTN1 ACTN4 ACTR1A ACTR1B ACTR2 ACTR3 ACY1 ADAM10 ADAM15 ADAM9 ADAMDEC1 ADGRG1 ADGRG6 ADH5 ADSL ADSS2 AFM AGA AGL AGPAT1 AGRN AGT AHCY AHSG AIDA AIF1L AIMP1 AIMP2 AK1 AKR1A1 AKR1C1 AKR1C3 AKR1D1 AKR7A2 ALAD ALB ALDH1A1 ALDH1A3 ALDH1L1 ALDH7A1 ALDH9A1 ALDOA ALDOC AMBP AMY2B ANG ANGPTL4 ANPEP ANXA1 ANXA2 ANXA4 ANXA5 ANXA6 AP2B1 AP2M1 APCS APEH APLP2 APOA1 APOA2 APOA4 APOB APOBR APOD APOE APOF APOH APOM APP APRT ARCN1 ARF1 ARF4 ARF5 ARHGDIA ARHGEF7 ARL6IP5 ARPC1B ARPC2 ARPC3 ARPC4 ARPC5 ARRB1 ARSA ASAH1 ASL ATIC ATP13A4 ATP2B2 ATP6AP1 ATP6V1A ATP6V1B2 ATP6V1G1 ATRN AZGP1 B2M B3GNT3 B3GNT7 B3GNT9 B4GALT1 BASP1 BBOX1 BLVRB BMP1 BNC2 BPNT1 BPNT2 BROX BSG BST2 BTD BTF3L4 BTN1A1 C16orf89 C1QTNF1 C1QTNF5 C1R C1RL C1S C3 C4BPA C4BPB C5 C6 C6orf15 C7 C8A C8B C8G C9 CA1 CA11 CA2 CAB39 CACNA2D1 CACYBP CALB2 CALCB CALM2 CALML5 CALR CALU CAMP CAND1 CANT1 CANX CAP1 CAPG CAPN1 CAPRIN1 CAPZA1 CAPZA2 CAPZB CARD9 CARHSP1 CARMIL1 CARS1 CASP6 CAT CBR1 CBS CCL28 CCT2 CCT3 CCT4 CCT5 CCT6A CCT7 CCT8 CD14 CD36 CD44 CD55 CD59 CD5L CD74 CD81 CD82 CD9 CDC37 CDC42 CDH1 CEL CES3 CES4A CFH CFHR1 CFI CFL1 CHI3L1 CHI3L2 CHID1 CHMP1B CHMP2A CHMP4B CHMP5 CHRDL2 CIB1 CIDEA CIRBP CLEC3B CLIC1 CLIC4 CLN5 CLSTN1 CLTC CLU CMBL CMPK1 CNDP2 CNN2 CNP CNPY2 CNTFR COASY COCH COL1A1 COL1A2 COL6A1 COMT COPA COPB1 COPB2 COPG2 COPS2 COPS3 CORO1B CP CPB1 CPN2 CPQ CPVL CPZ CRABP1 CRABP2 CREB3L1 CREG1 CRIP2 CRISPLD1 CRK CROCC CRYAB CRYL1 CRYZ CSF1 CSN1S1 CSN2 CSN3 CSRP1 CST3 CSTB CTBS CTSA CTSB CTSC CTSD CTSH CTSS CTSZ CTTN CUTA CXCL17 CXCL2 CYB5A CYBRD1 CYP8B1 CYRIB DAB2 DAG1 DARS1 DBI DBNL DCD DCTN2 DCXR DDAH1 DDAH2 DDT DDX1 DDX3X DEFA3 DEFB1 DES DHRS1 DNAH17 DNAJA1 DNAJB2 DNAJC3 DNPH1 DPM3 DPP3 DPP7 DPYSL2 DPYSL3 DSC1 DSC2 DSG1 DSP DSTN DYNC1H1 DYNC1I2 DYNC1LI2 DYNLRB1 ECPAS EEA1 EEF1A1 EEF1B2 EEF1D EEF1G EEF2 EFEMP1 EFNA1 EGF EIF1 EIF2B2 EIF2B4 EIF2S1 EIF2S2 EIF2S3 EIF3A EIF3B EIF3C EIF3D EIF3E EIF3F EIF3G EIF3H EIF3I EIF3J EIF3K EIF3L EIF3M EIF4A1 EIF4A2 EIF4B EIF4E EIF4EBP1 EIF4EBP2 EIF4H EIF5 EIF5A EIF5B EIF6 ELANE EML2 ENGASE ENO1 ENOPH1 EPCAM EPHA7 EPHX2 EPPK1 EPRS1 ERAP1 ERO1A ERP29 ERP44 ESD EZR F2 F8 FABP3 FAM107B FAM120A FAM20A FAM3B FAM3C FAM50B FARSA FARSB FASN FAT2 FAU FBLN5 FBP1 FBP2 FCGBP FCN3 FDCSP FDPS FGA FGB FGG FKBP1A FKBP4 FLNB FN1 FNTA FSCN1 FSTL1 FTH1 FUCA1 FUCA2 FUT3 FUT6 G0S2 G6PD GALE GALK1 GALM GALNT2 GALNT5 GANAB GAPDH GBA1 GBP2 GC GCHFR GCLC GDI1 GDI2 GFPT1 GFUS GGCT GGT1 GGT6 GIPC1 GLB1 GLG1 GLIPR2 GLO1 GLOD4 GLRX GM2A GMDS GMPPA GMPPB GNA11 GNA13 GNAQ GNAS GNB1 GNB2 GNB4 GNG12 GNG5 GNPDA1 GNPTG GNS GOLM1 GOT1 GPD1 GPHN GPI GPNMB GPRC5B GPT GPX1 GPX3 GPX4 GREM2 GRHPR GRN GSN GSPT2 GSS GSTA2 GSTO1 GSTP1 GSTT2B GUSB H1-2 H3-3B H4C9 HAGH HAPLN3 HARS1 HBB HBD HDC HDGFL2 HDHD2 HDLBP HEBP1 HEBP2 HEXA HEXB HHIPL2 HIBADH HINT1 HLA-B HLA-C HLA-DPA1 HLA-DRB1 HLA-DRB5 HNMT HNRNPA1 HNRNPA2B1 HNRNPK HNRNPU HP HPRT1 HPX HRG HSP90AA1 HSP90AB1 HSP90B1 HSPA13 HSPA1A HSPA4 HSPA5 HSPA6 HSPA8 HSPB1 HUWE1 HYOU1 IARS1 ICAM1 IDH2 IDI1 IFI30 IGFALS IGFBP2 IGLL1 IGSF8 IL19 IPO5 ISLR IST1 ITIH1 ITIH2 ITIH4 JCHAIN JUP KARS1 KATNAL2 KCTD14 KIAA0319L KIF5B KLK10 KLK6 KLK8 KPLCE KPNB1 KPRP KRT2 KTN1 LALBA LAMP1 LAMP2 LANCL1 LAP3 LARGE2 LARS1 LASP1 LCN1 LCN2 LCP1 LDHA LDHB LFNG LGALS3 LGALS3BP LGMN LHFPL2 LHPP LIPG LMAN1 LPL LPO LRG1 LRRC26 LRRC47 LRRC59 LSP1 LSR LSS LTA4H LTBP1 LTBP3 LTF LUM LY6E LY96 LYN LYPLA1 LYPLA2 LYZ MAMDC2 MAN1A1 MAN2A1 MAN2B1 MANBA MAP2K1 MAPK1 MARCKSL1 MATN2 MATN3 MCFD2 MCTS1 MDH1 MDK ME1 MELTF MFGE8 MGAT1 MGP MIF MINPP1 MMP7 MNDA MPO MPST MRC1 MSLN MSN MSRA MTAP MTHFD1 MTPN MUC1 MUC20 MUC4 MVD MVK MVP MYH11 MYH14 MYH9 MYL12A MYL6 MYO5C NAAA NACA NAGK NAGLU NAMPT NANS NAP1L1 NAPA NAPRT NARS1 NAXE NCCRP1 NCR3LG1 NDRG1 NDRG2 NEDD8 NELFE NEU1 NHERF1 NIBAN2 NIT2 NME1 NME1-NME2 NME3 NMT1 NPC2 NPDC1 NPEPPS NPNT NRP1 NSDHL NSFL1C NTN4 NUCB1 NUCB2 NUDC NUDT2 NUPR1 NUTF2 OLA1 OLAH OLFM4 OPLAH ORM1 ORM2 OS9 OSMR OSTF1 OTUB1 OXSR1 P4HB PA2G4 PABPC1 PACSIN2 PADI2 PAFAH1B1 PAFAH1B3 PAICS PAM PAPSS1 PARD3B PARK7 PCBD1 PCBP1 PCBP2 PCMT1 PCOLCE PCOLCE2 PCSK6 PCYT2 PDCD4 PDCD5 PDCD6 PDCD6IP PDIA3 PDIA4 PDIA6 PDLIM5 PDXK PDZK1IP1 PEA15 PEBP1 PEBP4 PFKL PFN1 PGAM1 PGD PGK1 PGLS PGLYRP2 PGM1 PGM2 PGM3 PHGDH PHPT1 PIGR PIK3IP1 PIP4K2C PITPNB PKM PLA2G3 PLBD2 PLEKHA7 PLG PLIN2 PLIN3 PLOD1 PLPBP PLTP PMM2 PNP PODXL PON1 PPA1 PPIA PPIB PPIC PPM1F PPP1R2 PPP1R7 PPP2R1A PPP5C PPT1 PRADC1 PRCP PRDX1 PRDX2 PRDX4 PRDX5 PRDX6 PREP PRKAR1A PRKAR2A PRKCSH PRL PRNP PROM1 PRPS2 PRPSAP1 PRSS22 PRSS8 PSAP PSMA1 PSMA2 PSMA3 PSMA4 PSMA5 PSMA6 PSMA7 PSMB1 PSMB2 PSMB3 PSMB4 PSMB6 PSMB7 PSMB8 PSMC1 PSMC2 PSMC3 PSMC4 PSMC5 PSMC6 PSMD1 PSMD10 PSMD11 PSMD12 PSMD13 PSMD14 PSMD2 PSMD3 PSMD4 PSMD5 PSMD6 PSMD7 PSMD8 PSME1 PSME2 PTBP1 PTGES3 PTGR1 PTHLH PTMA PTP4A2 PTPRF PTRHD1 PURA PYGB PYGL QDPR QPCT QPRT RAB10 RAB11B RAB14 RAB18 RAB1A RAB1B RAB21 RAB25 RAB2A RAB3A RAB3D RAB5A RAB5B RAB5C RAB6A RAB7A RAB8A RAB8B RAC1 RACK1 RAD23A RAD23B RALB RAN RAP1A RAP1B RARRES1 RARS1 RBP1 RBP4 RCN1 RDX RHEB RHOA RNASE4 RNASET2 RNH1 RNPEP RPL10 RPL10A RPL11 RPL12 RPL13 RPL13A RPL14 RPL15 RPL17 RPL18 RPL18A RPL19 RPL21 RPL22 RPL23 RPL23A RPL24 RPL26 RPL27 RPL27A RPL28 RPL29 RPL3 RPL30 RPL31 RPL32 RPL34 RPL35 RPL35A RPL36 RPL36AL RPL37A RPL38 RPL4 RPL5 RPL6 RPL7 RPL7A RPL8 RPL9 RPLP0 RPLP1 RPLP2 RPN1 RPS10 RPS11 RPS12 RPS13 RPS14 RPS15 RPS16 RPS17 RPS18 RPS19 RPS2 RPS20 RPS21 RPS24 RPS25 RPS26 RPS27 RPS27A RPS28 RPS29 RPS3 RPS3A RPS4X RPS5 RPS6 RPS7 RPS8 RPS9 RPSA RRBP1 RSU1 RTCB RUVBL1 S100A1 S100A11 S100A12 S100A14 S100A16 S100A7 S100A8 S100A9 S100B S100P SAA1 SAA2 SAA2-SAA4 SAR1A SAR1B SBSN SCARB1 SCP2 SCPEP1 SCRN2 SDC2 SDC4 SDCBP SDF4 SDSL SEC23B SEC24D SEC31A SEC61B SELENBP1 SELENOF SELENOM SEMA4B SERBP1 SERINC2 SERPINA3 SERPINA4 SERPINA5 SERPINA6 SERPINA7 SERPINB1 SERPINB6 SERPINC1 SERPIND1 SERPINF1 SERPINF2 SERPING1 SERPINI1 SET SFN SFRP1 SHMT1 SHTN1 SIAE SIL1 SIRPA SKP1 SLC28A3 SLC34A2 SLC38A10 SLC3A2 SLC5A1 SLC6A14 SMPDL3A SMPDL3B SMS SNAP23 SND1 SNX2 SOD1 SOD2 SOD3 SORL1 SORT1 SOSTDC1 SPARCL1 SPCS3 SPINT1 SPINT2 SPP1 SQSTM1 SRP19 SRP72 SRP9 ST13 ST14 STAT3 STAT5A STAU1 STC1 STIP1 STOM STRAP STX3 STXBP1 SUCLG2 SUGT1 SULF2 SUMF2 SUMO4 SYNCRIP TACSTD2 TAF2 TAGLN2 TALDO1 TARS1 TBC1D4 TBCA TC2N TCN1 TCN2 TCP1 TF TFG TGFB2 TGFB3 TGFBR3 TGM2 TGOLN2 THBS4 TIMP1 TIMP4 TKFC TKT TLN1 TLR2 TMC4 TMEM263 TMSB10 TMSB4X TMT1A TNC TNFRSF11B TNFSF10 TNFSF13 TNPO1 TOM1 TOR2A TPD52 TPI1 TPM1 TPM3 TPM4 TPT1 TRAPPC8 TSKU TSN TSPAN9 TSTD1 TTR TUBB TUBB3 TUBB4A TUBB4B TUBB6 TWF1 TWF2 TXN TXNDC17 TXNDC5 TXNL1 TXNRD1 UBA1 UBA5 UBE2D2 UBE2L3 UBE2N UBE2V1 UBQLN1 UCHL3 UFC1 UFM1 UGP2 USP14 USP5 VARS1 VASP VAT1 VCP VEGFA VIM VPS25 VPS29 VPS35 VTA1 VTN VWA1 WARS1 WDR1 WFDC2 XCL2 XDH XPNPEP1 XRCC6 XYLT1 YARS1 YBX1 YKT6 YWHAB YWHAE YWHAG YWHAH YWHAQ YWHAZ ZG16B
